Source: Rummagene, which extracts columns of genes from supplementary tables. Genes are given as human symbols even where the study used another organism, and not in the table's order.

Genes (1691): AADAT AAGAB ABCA13 ABCB6 ABCC3 ABCC8 ABCD1 ABHD14A ABHD15 ABHD6 ABI1 ABI3 ABLIM3 ABRACL ACADSB ACD ACKR4 ACO2 ACOT9 ACP3 ACSL6 ACTL6B ACTN1 ACTN4 ACTR1B ACTR3 ACTR6 ADAM22 ADAM9 ADAMDEC1 ADAMTS13 ADAMTS19 ADCK1 ADD3 ADGRB3 ADGRE2 ADGRE5 ADGRG5 ADGRL1 ADHFE1 ADM ADPGK ADPRH AGAP9 AIDA AIG1 AK2 AKAP11 AKR1C3 ALB ALDH2 ALDH5A1 ALDH6A1 ALDOC ALG6 ALOX5AP AMER2 AMER3 ANAPC16 ANG ANGPT2 ANGPTL2 ANKRD16 ANKRD24 ANKRD36C ANKRD54 ANO6 ANTXR2 ANXA1 ANXA2 ANXA5 AOX1 APOBEC3B APOBEC3C APOBR APOL4 AQP1 AQP7 ARAP3 ARHGAP11A ARHGAP11B ARHGAP15 ARHGAP25 ARHGEF17 ARHGEF19 ARID5A ARL2BP ARL3 ARL4C ARL5C ARMC9 ARMCX4 ARPP21 ASB1 ASB13 ASB5 ASB8 ASF1B ASIC1 ASIC3 ASPM ATAD2 ATOH8 ATP2A3 ATP6V0A1 ATP6V1G2 ATP7A ATRAID ATXN3 AUNIP AURKA AURKB AZU1 BAALC BACE2 BAG1 BARD1 BAZ1B BBIP1 BBS9 BCAT1 BCCIP BCL10 BCORL1 BCR BEST4 BEX1 BEX3 BEX4 BGN BICD1 BID BIN3 BIRC5 BIVM-ERCC5 BLM BLOC1S2 BMP1 BMP2 BORA BORCS7 BRCA1 BRCA2 BRD4 BRD9 BRINP1 BRIP1 BRSK2 BST1 BTBD17 BTG3 BTN2A2 BUB1 BUB1B C11orf68 C12orf43 C12orf76 C14orf132 C15orf61 C16orf86 C18orf32 C1QTNF4 C1R C1orf74 C1orf87 C22orf39 C3orf18 C5orf34 C6orf136 C6orf58 C8orf88 CABP4 CACNA2D2 CACNG2 CALD1 CALN1 CALU CAMK2G CAMLG CAMSAP3 CANT1 CAP1 CAPG CAPN1 CAPN5 CAPZA1 CARD14 CARHSP1 CARMIL3 CASP2 CASP4 CASP6 CASP7 CASP8 CASQ1 CATSPER2 CAV1 CBR4 CBS CBX7 CCDC160 CCDC18 CCDC180 CCDC183 CCDC62 CCDC85C CCDC89 CCN4 CCNA2 CCNB1 CCNB2 CCNB3 CCND2 CCNF CCR5 CCS CCSER2 CCT6A CCT6B CD101 CD151 CD248 CD276 CD300LG CD302 CD38 CD58 CD69 CD80 CDC20 CDC25A CDC25C CDC37L1 CDC45 CDC6 CDCA2 CDCA5 CDCA8 CDCP1 CDH11 CDHR1 CDHR5 CDK1 CDK13 CDK2 CDK6 CDK9 CDKN2C CDKN3 CDR2 CELF3 CELSR1 CELSR3 CENPA CENPE CENPF CENPI CENPK CENPL CENPO CENPU CEP112 CEP135 CEP152 CEP55 CFH CFLAR CFTR CGREF1 CHAF1A CHAF1B CHCHD6 CHEK1 CHEK2 CHGB CHI3L1 CHI3L2 CHMP5 CHPF2 CHRD CHRNA1 CHRNA9 CHRND CHST1 CHST14 CHSY1 CIART CIDEB CIDEC CIITA CIPC CIRBP CISH CKAP2L CKLF CKMT1B CKS2 CLCC1 CLCF1 CLEC4F CLEC5A CLIC1 CLIC4 CLIP4 CLK4 CLNS1A CLSPN CMTM3 CMTM6 CNGA4 CNIH4 CNRIP1 COL14A1 COL1A2 COL4A1 COL4A2 COL5A1 COL5A2 COL8A1 COLGALT1 COMP COPA COPG1 CPD CPLX1 CREB3L2 CRIP3 CRLF1 CRTAC1 CRY2 CRYL1 CSDC2 CSE1L CSMD3 CSNK1G1 CSTA CTBS CTDSP2 CTIF CTNNA1 CTTNBP2NL CUEDC2 CUL1 CUTC CWF19L1 CXCL10 CXCL11 CXCL9 CYFIP1 CYP17A1 CYP2A6 CYP2D6 CYP2E1 CYP3A43 CYS1 DAP DAP3 DARS2 DAZAP2 DBF4 DBP DCAF8 DCBLD1 DCLK2 DCLRE1B DCP2 DCTD DCTN6 DCUN1D2 DDIAS DDOST DDTL DDX60L DEAF1 DENND10 DENND11 DEPDC1 DEPDC1B DESI1 DESI2 DGCR2 DGCR6 DGKK DHH DHX8 DIAPH1 DIAPH3 DLGAP1 DLGAP5 DLL3 DMAC2L DNAAF5 DNAH1 DNAH11 DNAJB1 DNAJB12 DNAJC12 DOK3 DPAGT1 DPP9 DPY19L1 DRAXIN DRC5 DSCAML1 DSN1 DTL DTX3L DUOX1 DUSP10 DUSP26 DUSP28 DUSP5 DUSP9 DYRK3 E2F2 E2F7 E2F8 ECE1 ECT2 EDEM2 EDRF1 EEPD1 EFNB1 EFNB2 EIF2AK4 EIF3I ELFN2 ELK1 ELK3 EMILIN1 EMILIN3 EML4 EMP3 EN1 ENDOV ENHO ENPP1 EPHA10 EPHA2 EPHB2 EPS8 ERCC5 ERCC6L ERGIC1 ERO1B ERP44 ESCO2 ESPL1 ETV6 EVA1B EVI5L EVL EWSR1 EXD3 EXO1 EXOC3 EXTL2 EZH1 F11R F2R F2RL2 FAAP24 FADS1 FAHD2A FAIM2 FAM110B FAM110C FAM111A FAM111B FAM114A1 FAM133A FAM13C FAM149B1 FAM156A FAM171A1 FAM181A FAM204A FAM20C FAM216A FAM221B FAM222A FAM91A1 FANCB FANCC FANCD2 FANCI FBLL1 FBLN5 FBLN7 FBXW10 FBXW4 FCGBP FCGR2A FCHSD2 FEM1C FGL2 FHDC1 FIMP1 FIRRM FKBP10 FLII FLNA FMOD FN1 FNDC3B FOSL1 FOSL2 FOXD1 FOXM1 FOXO4 FOXR1 FPGT FRA10AC1 FRMD8 FRRS1L FSD1 FSD1L FSTL1 FSTL5 FUCA1 FUCA2 FUT9 FXYD2 FXYD6 FZD2 FZD6 G6PC1 GABBR1 GABPB2 GADD45A GALNT13 GALNT14 GALNT18 GALNT2 GALNT5 GALNT7 GALR3 GALT GANAB GAREM2 GAS2L3 GATA3 GATB GBP1 GBP5 GCH1 GCLC GCSH GDAP1L1 GDF10 GDF15 GDPD1 GEN1 GGA1 GGH GHITM GINS4 GIT2 GJC1 GLA GLB1 GLI3 GLMP GLP1R GLUD1 GLUD2 GNAL GNG12 GNG5 GNL1 GNL2 GNPTG GNS GOLGA6L2 GOLGA8B GPKOW GPM6A GPN1 GPN3 GPNMB GPR141 GPR156 GPR158 GPR173 GPR19 GPR27 GPR65 GPR82 GPRC5A GPRC5B GPT GPX7 GPX8 GRAMD1B GRB14 GRIA2 GRIA4 GRID1 GRIK4 GRIN2C GRIN3A GRIPAP1 GRK3 GRWD1 GTF2F2 GTSE1 GUCA1B H1-2 H2AC11 H2AC6 H2AC8 H2AX H2BC11 H2BC12 H2BC17 H2BC18 H2BC21 H2BC5 H3C10 H3C6 H4C14 H4C16 H4C8 H4C9 HADHB HAT1 HCCS HDAC1 HDAC4 HDDC2 HELZ2 HERC5 HEXB HEXIM2 HIF1AN HIKESHI HINT3 HIP1R HIRA HJURP HK2 HKDC1 HLA-DPB1 HLA-DRA HLCS HLF HMGB2 HMGN5 HMMR HNRNPDL HNRNPH2 HOXA1 HOXA10 HOXC4 HOXD9 HPSE2 HS2ST1 HSD11B1L HSD17B14 HSF2BP HSPB1 HSPB6 HSPB9 HSPG2 HTR2A HUS1 HYCC1 IDH3G IDI1 IER5 IFI27L2 IFIH1 IFITM10 IFITM3 IFNGR2 IFT122 IFT56 IGF2BP2 IGF2BP3 IGFALS IGFBP2 IGFBP3 IGFBP5 IGFN1 IGIP IKBIP IKZF5 IL13RA1 IL13RA2 IL17D IL3RA IL5 IL9 IMMT INA INCENP INPP1 INSYN1 IQCH IQGAP1 IQGAP2 IQGAP3 IRAG1 IRX5 ISL2 ITGA1 ITGA5 ITGAV ITGB1 ITGB3 ITGBL1 ITPRID2 ITPRIPL1 ITPRIPL2 JAG1 JAKMIP3 JPH3 JPH4 JUN KANK1 KANK2 KATNBL1 KCNH6 KCNH8 KCNIP2 KCNIP3 KCNJ10 KCNJ11 KCNK3 KCNK4 KCNK7 KCTD18 KDELR2 KDELR3 KDM4A KHDRBS2 KIAA0040 KIAA1671 KIAA1755 KIF11 KIF13A KIF14 KIF15 KIF18A KIF20A KIF20B KIF21B KIF23 KIF24 KIF2C KIF3A KIF4A KIFBP KIFC1 KIN KIZ KLC4 KLF10 KLHDC1 KLHL23 KLHL25 KLHL26 KLRC2 KNTC1 KPNA2 KRTAP5-7 KSR2 KYAT1 LAMA2 LAMB1 LAMB2 LAMC1 LAP3 LASP1NB LATS2 LAX1 LCAT LCN12 LCNL1 LCTL LDAF1 LHFPL2 LHPP LHX5 LMAN2 LMNA LOXL2 LPA LPIN3 LPO LPP LRIG1 LRIT2 LRP2BP LRR1 LRRC20 LRRC27 LRRC42 LRRC4C LRRC59 LRRC75B LRRC8A LRRFIP2 LRRTM4 LSM10 LSP1 LSS LTBP1 LTBR LTF LUZP2 LYLDT1 LYN LYPD6 MACC1 MAD2L1 MAGOH MAML3 MANEA MAP1LC3C MAP2K3 MAP3K1 MAP3K6 MAP3K7CL MAP7D3 MAPK8IP2 MAPK9 MAPT MARCKS MARVELD3 MB MBIP MBNL3 MBOAT1 MCAM MCM2 MCM3 MCM4 MCM5 MCM6 MCM8 MCMDC2 MED8 MELK MEMO1 MEN1 MEST METTL6 MFAP2 MFAP4 MFNG MGAT4C MGME1 MGP MGST2 MICU1 MIS18BP1 MKI67 MKRN2OS MKX MLEC MLLT3 MLLT6 MLST8 MMAB MMD2 MMEL1 MMP14 MMP19 MMP2 MMS22L MNS1 MOB1A MOCS2 MORC4 MORN4 MOV10 MOXD1 MPZL2 MPZL3 MR1 MRFAP1L1 MROH8 MRPL43 MRPL46 MRPS16 MRPS28 MSMO1 MSN MSR1 MST1 MTARC1 MTERF4 MTFR1 MTMR3 MTMR7 MUC6 MUL1 MUSK MVD MXI1 MYBL2 MYBPH MYCBP MYD88 MYH15 MYH3 MYH7 MYH9 MYL12A MYL3 MYO18B MYO1C MYOD1 MYOZ2 NADK NALCN NALF1 NAMPT NANP NAP1L2 NAP1L3 NAP1L5 NAXD NCAM1 NCAPD2 NCAPG NCAPG2 NCAPH NCBP2AS2 NCSTN NDC1 NDC80 NDE1 NDRG2 NDRG3 NDRG4 NDST4 NDUFB8 NDUFB9 NDUFC2 NEDD1 NEIL3 NEK2 NEK6 NEMP1 NEXN NFATC3 NFE2L2 NFIL3 NFKBIL1 NFYB NHLH1 NIBAN1 NKAIN4 NKAP NKX1-2 NKX2-5 NKX3-2 NKX6-3 NME9 NMI NMNAT2 NMRAL1 NNMT NOG NOL10 NOL7 NOX4 NOXA1 NPIPB6 NPNT NPRL2 NR1D2 NR2F2 NRBP1 NRDC NRG3 NRSN1 NSDHL NSUN6 NSUN7 NTM NTNG2 NUAK2 NUCB1 NUDCD1 NUDT19 NUDT2 NUDT7 NUDT8 NUF2 NUP107 NUP188 NUP205 NUP37 NUSAP1 NUTM2A OAS2 OAT OCIAD2 ODF2 OIP5 OLFML3 OMG OPN3 OR2H2 ORC1 OSBPL10 OSBPL2 OSMR OSR2 OSTC OTOGL OTOS OTUD5 OTULIN OXTR P4HB PAAF1 PABPN1 PABPN1L PAFAH2 PALM2AKAP2 PAQR6 PARP2 PARP9 PARPBP PBK PBLD PBX3 PC PCBP3 PCMTD1 PCNA PCOLCE PCTP PCYT2 PDCD1LG2 PDE6C PDHX PDIA2 PDIA4 PDIA5 PDIA6 PDK3 PDLIM1 PDP2 PDPN PDS5A PDZD4 PEA15 PELI2 PER2 PER3 PEX7 PFKM PGBD4 PGF PHAX PHF1 PHF13 PHLPP1 PHTF1 PHYHIPL PI4K2B PID1 PIGK PIGT PIGZ PIK3C2G PIM1 PKD1L1 PKIB PKMYT1 PLA2G6 PLAC8 PLAT PLAUR PLBD1 PLCE1 PLEK2 PLEKHA2 PLEKHA4 PLEKHB1 PLEKHO1 PLEKHS1 PLGLB1 PLK4 PLK5 PLOD1 PLOD3 PLP2 PLPPR1 PLPPR3 PLSCR1 PMEL PMM2 PNMA1 POC1A POLA2 POLD3 POLL POLQ POLR1F POLR2F POLR3H PON1 POR PORCN POU6F1 PPIF PPM1L PPP1CA PPP1R26 PPP1R3E PPP1R3F PPP2R2B PPP2R2D PPP2R5A PPP2R5C PPP3CB PPP4C PQBP1 PRC1 PRICKLE3 PRIM2 PRKAR2A PRKDC PRLHR PRMT6 PROC PROSER3 PRPS2 PRPSAP2 PRR11 PRRX2 PRSS33 PRSS35 PRUNE1 PRXL2A PRXL2C PSMD5 PSMD8 PSME3IP1 PSRC1 PSTK PSTPIP1 PTAR1 PTBP1 PTF1A PTGDS PTGFRN PTGR2 PTK6 PTPN12 PTPN13 PTPN14 PTPN22 PTPN7 PTTG1 PYGL RAB11FIP2 RAB18 RAB27A RAB2A RAB32 RAB42 RAB5B RAB6B RAB8A RABEPK RACGAP1 RAD18 RAD51 RAD51AP1 RAD54B RAD54L RALGAPA2 RALGPS1 RANBP17 RAP1B RAP2A RASGEF1C RASL10A RASSF9 RB1 RBAK RBL1 RBM4B RBMS1 RBSN RCC2 RDM1 RDX RECQL REEP4 REL RELL1 RER1 REST REXO2 RFC2 RFWD3 RFXAP RGMB RGR RGS11 RGS16 RGS19 RGS3 RHBDF1 RHBDL1 RHOC RHPN2 RIPK1 RIPPLY2 RMND5B RNASE2 RND2 RNF122 RNF141 RNF146 RNF170 RNF19B RNF207 RNF215 RNPEP ROR1 RPA1 RPF1 RPL3 RPN2 RPP25L RPP30 RPRM RPS6KA3 RPS6KL1 RRAGB RRAGD RRM1 RRM2 RRP1B RTN1 RTN3 RTP5 RUFY2 RUMY2 RUNDC3A RUNX1 RWDD2A RXRB S100A11 S100A3 S100PBP S1PR3 SACK1D SACK1G SAMD14 SAMD8 SAMD9 SAP18 SC5D SCAPER SCARB1 SCD SCD5 SCIMP SCLT1 SCMH1 SCN3B SCNN1B SCNN1D SCRN2 SCRT1 SCYL2 SDC1 SDF4 SDK1 SDR39U1 SEC22B SEC24D SEC31A SEC31B SECTM1 SEL1L3 SELL SEMA4B SEMA4G SEPHS2 SEPTIN9 SERP2 SERPINA1 SERPINA5 SERPINB8 SERPINE1 SERPINF1 SERPING1 SERPINH1 SERTAD2 SF3A3 SFMBT1 SFRP2 SFT2D2 SFXN1 SFXN4 SGCD SGO1 SGO2 SGSM1 SGSM2 SH2D4A SH3BGRL3 SH3GLB1 SH3GLB2 SH3KBP1 SH3YL1 SHANK2 SHCBP1 SHD SHH SHISA5 SHISA7 SHKBP1 SHMT1 SHOX2 SHQ1 SIGLEC9 SIKE1 SIMC1 SIPA1L3 SIRT3 SIRT5 SKA1 SKA3 SKI SKP2 SLAMF8 SLC10A3 SLC11A1 SLC12A7 SLC14A2 SLC16A1 SLC16A3 SLC16A9 SLC1A4 SLC1A5 SLC1A6 SLC22A6 SLC25A1 SLC25A16 SLC25A19 SLC25A24 SLC25A27 SLC25A28 SLC25A41 SLC25A48 SLC26A2 SLC28A2 SLC2A11 SLC30A5 SLC30A6 SLC30A7 SLC31A1 SLC34A2 SLC35D1 SLC35E3 SLC39A1 SLC47A1 SLC5A12 SLC5A3 SLC6A1 SLC71A1 SLC7A14 SLC8A3 SLC9A1 SLC9A2 SLIT1 SMAD9 SMC4 SMDT1 SMOC1 SMPD3 SMS SNAPC2 SNRNP40 SNRPN SNU13 SNX18 SNX32 SOAT1 SOCS3 SOD2 SOD3 SP1 SP100 SPA17 SPAG8 SPATA6 SPATS2L SPC24 SPHKAP SPIN2B SPINK5 SPOCD1 SPRN SPRY1 SPRY2 SPRYD7 SREBF2 SRGAP2 SRPRA SRRM3 SRSF5 SSTR2 ST13 ST14 ST7L ST8SIA4 STAC STAR STAT1 STAT3 STAU1 STEAP3 STIL STK38 STK40 STRC STT3A STUM STX1B SUGT1 SULF2 SVOP SWAP70 SYCP2 SYDE1 SYT14 SZRD1 TAB1 TACC3 TAF12 TAGLN2 TANC1 TAPT1 TARBP1 TARS3 TAS1R1 TAS2R4 TBC1D1 TBC1D10A TBC1D19 TBC1D31 TBKBP1 TBP TBPL1 TCAF2 TCEAL1 TCEAL2 TCEAL3 TCEAL4 TCEAL8 TCF19 TCF23 TCF25 TCHH TDRP TEAD2 TEAD4 TEF TENT5A TENT5B TES TEX22 TFPI TFRC TGFB2 TGFBR1 TGIF1 TGM1 TGOLN2 THBS1 THRA TIAL1 TIFA TIGAR TIMELESS TIMM23B TIMP1 TJP2 TK1 TLCD3B TLCD5 TM2D3 TM4SF1 TM7SF2 TM9SF1 TMED2 TMED5 TMEFF2 TMEM106C TMEM135 TMEM151B TMEM154 TMEM165 TMEM179 TMEM201 TMEM214 TMEM230 TMEM237 TMEM254 TMEM39B TMEM50A TMEM60 TMEM71 TMEM87B TMEM94 TMOD3 TMSB10 TMSB4X TMT1B TNC TNFAIP8 TNFRSF11B TNFRSF12A TNK2 TNNT1 TNPO1 TOM1L2 TOMM34 TOP2A TPM3 TPM4 TPPP2 TPRG1 TPTE2 TPX2 TRAM1 TRAM2 TRANK1 TRDN TRIB1 TRIM17 TRIM8 TRIP10 TRIP13 TRMO TRMT11 TRMT2B TROAP TRPC1 TRPM8 TRRAP TSC1 TSPAN7 TSPOAP1 TSPYL2 TTC32 TTC4 TTF2 TTK TTLL12 TTYH3 TUB TUBB6 TUBG1 TUBG2 TUBGCP2 TUFT1 TULP3 TUT4 TWIST1 TWSG1 TXN2 TXNDC12 TXNRD2 TYW1 UBAC1 UBALD2 UBASH3B UBE2C UBE3C UBL3 UBXN1 ULBP3 ULK4 UNC45A UNC79 UNC80 UPF3A UQCC2 URB1 UROS USH1C USP1 USP27X USP4 USP46 UTP20 VAMP2 VAMP4 VANGL1 VASN VASP VAT1 VAV3 VDR VIM VIPAS39 VKORC1 VMP1 VPS33B VPS52 VTN VWC2L WASF2 WASF3 WBP2 WDHD1 WDR13 WDR62 WDR76 WDR77 WDR97 WEE1 WIZ WNT3 XKR7 XPA XRCC2 XRN2 YBX3 YJEFN3 YPEL4 YTHDF2 YY2 ZBTB18 ZBTB25 ZBTB3 ZBTB42 ZBTB47 ZC3HAV1 ZDHHC11B ZDHHC21 ZDHHC5 ZFP2 ZFP36L2 ZFYVE16 ZFYVE27 ZIK1 ZMAT1 ZMPSTE24 ZMYM1 ZMYND11 ZNF134 ZNF217 ZNF225 ZNF248 ZNF25 ZNF276 ZNF28 ZNF32 ZNF347 ZNF367 ZNF416 ZNF436 ZNF468 ZNF474 ZNF480 ZNF534 ZNF540 ZNF552 ZNF568 ZNF701 ZNF736 ZNF76 ZNF761 ZNF765 ZNF800 ZNF805 ZNF816 ZNF821 ZNF839 ZNF845 ZNF850 ZSCAN10 ZSCAN20 ZSCAN22 ZWILCH ZYX
Column: Table_2.XLS-Both_High-GSEA-Supplementary_table_S2_KM_ROC_and_COX_analysis_of_PCGs_in_the_TCGA_set_n_524
Caption: a good ability to predict survival (KM P < 0.05 and AUC > 0.6, **Supplementary Table 2**)  Click here for additional data file

Paper: PMC8291287
